Paper: PMC10800909
Gene lists read by software from the paper's tables and supplementary files (Rummagene). Names were converted to human gene symbols, whatever the organism studied; row order is not kept.

Column: Data_Sheet_1.xlsx-Supplementary_Table_S1-PTGS2
Genes (269): PIK3CG, DIO1, ODC1, CASP2, PTK2, F7, ADRA2A, IGF1R, CDK5, PSMD3, GLO1, CXCR1, STAT1, PLK4, CSNK2A1, ICAM1, IGF2, ADORA1, KCNH2, ADRA2C, RASA1, BCL2L1, CAV1, MYC, SPP1, CASP1, ACHE, CTSD, IL1A, TNNT2, MAPT, CA5B, DAPK1, MAOA, PPARG, FLT4, NPEPPS, CA9, NQO2, NFKBIA, TNNI3, COL3A1, PDE5A, GSTM2, ESR1, CA2, CASP7, HSPA5, CCND1, XDH, CD40LG, TTR, GSTP1, E2F1, TNKS, CA7, HSD17B2, AHR, EPHB4, AURKA, COL1A1, CDK6, GJA1, CYP1A2, AURKB, TERT, BAX, ABCG2, NCOA2, KDR, CCNB2, BRAF, ABCC1, GPR35, ADORA2A, PDE1B, SLC2A4, CYP3A4, NOS3, TP53, RASSF1, NR1I2, ERBB3, TNF, MET, TOP2B, CASP8, SULT1E1, RPS6KA3, NEU2, PGR, GSK3B, CYP1A1, PLAT, CCNB3, MMP1, CA13, AKR1A1, PRKCA, ALOX5, ESRRA, NEK6, CCNA2, MMP9, PKN1, CDK1, MAP3K8, CASP6, SYK, CA3, ACACA, MAPK1, PYGL, PPARA, SQLE, NEU4, CA1, CDK5R1, SRC, MPG, PRKCD, CHEK2, AKR1B1, PLA2G1B, CDK2, HSD17B1, IL6, AKR1B10, FTO, EGFR, DAO, DRD4, AKR1C1, TOP2A, CBR1, AXL, RXRA, EIF6, AHSA1, NEK2, NKX3-1, AKR1C2, APEX1, ADAMTS5, TNNC1, HMOX1, ALOX15, F2, CYP1B1, TOP1, GSTA2, PTPRS, TREH, ELANE, KDM4E, POR, MAOB, MMP3, ECE1, HSF1, OGA, TEK, NR1I3, CRP, ALK, NFE2L2, ARG1, SOD1, AR, IRF1, INSR, CA5A, IL2, CXCL11, IGFBP3, PTPN1, ADRB2, SERPINE1, HSPA1A, SNCA, CCNB1, MYLK, CLDN4, CXCL8, HAS2, RB1, CYP19A1, PDE4D, RUNX1T1, ESR2, TYR, AKT1, PDE9A, FGR, ELK1, MPO, NMUR2, EGF, MMP2, VEGFA, LYN, CA12, CXCL10, BCL2, CA4, RUNX2, CXCL2, PIM1, CDK4, GABRA1, SLC37A4, AKR1C3, CASP3, NUAK1, SCN5A, GSTA1, HK2, CA14, HIF1A, PIK3R1, MMP13, CDKN1A, ERBB2, BACE1, PPARD, RELA, SLC29A1, APP, PCOLCE, CASP9, DCAF5, HSD17B3, PARP1, CA6, RAF1, IL10, NCF1, GSTM1, PLK1, DPP4, NEU3, AKR1C4, PON1, E2F2, ABCB1, TNKS2, PLAU, PTGS1, IFNG, SLC22A12, FLT3, GSR, F3, IL1B, EGLN1, ACP3, NOX4, CES2, PRKCB, ALOX12, MMP12, CCNA1, CD38, CAMK2B, CHUK, PDGFRB, AVPR2, THBD, ENGASE

Column: Data_Sheet_1.xlsx-TCMSP-PTGS2
Genes (132): IGFBP3, HK2, HMOX1, E2F1, TOP2A, NCOA2, CASP3, CXCL8, MAOB, POR, MPO, NFKBIA, RELA, RASSF1, AR, AHSA1, GJA1, ACP3, NKX3-1, F2, GABRA1, EGFR, SCN5A, DIO1, F7, CAV1, XDH, DCAF5, HSF1, PCOLCE, IL10, CLDN4, NPEPPS, PIK3CG, EGF, PTGS1, PRKCA, CASP8, SPP1, IL1B, MMP9, CDKN1A, HAS2, CTSD, PGR, TNF, BCL2, PPARD, NOS3, HIF1A, RB1, PPARA, CHUK, PLAU, ADRB2, CCNB1, RASA1, CD40LG, RUNX2, F3, TOP1, NR1I3, ACACA, MMP1, ODC1, IFNG, VEGFA, GSTA2, EIF6, CRP, MMP2, NR1I2, SLC2A4, NCF1, MYC, PARP1, INSR, PON1, MAPK1, IL6, CASP9, IRF1, CDK1, IGF2, PPARG, GSTA1, ELK1, COL3A1, DPP4, AHR, SULT1E1, BCL2L1, PLAT, STAT1, NFE2L2, CXCL10, TP53, GSTM1, CCND1, CYP1A2, E2F2, GSTM2, PRKCB, SOD1, AKT1, THBD, RAF1, IL1A, SERPINE1, PSMD3, HSPA5, CYP1A1, ICAM1, ACHE, RXRA, CYP3A4, KCNH2, PTGS2, CXCL11, GSTP1, ERBB2, IL2, COL1A1, MMP3, ESR1, CYP1B1, CXCL2, TOP2B, RUNX1T1, BAX, CHEK2, ERBB3

Column: Data_Sheet_1.xlsx-SWISS_TARGET_PREDICTION-AKR1B1
Genes (165): F2, HSD17B3, CA5A, LYN, CAMK2B, ERBB2, APEX1, ALOX12, CCNA1, EGFR, ADRA2A, HSD17B1, TYR, NEU4, NEK2, IL2, AKR1C1, CASP6, SYK, GSK3B, SQLE, SRC, PTPRS, MAP3K8, FTO, ACHE, TOP1, CDK5R1, CYP1B1, CBR1, AXL, KDR, AKT1, TEK, XDH, PRKCD, CDK6, MAOA, BACE1, ESRRA, PTK2, MMP9, AVPR2, AURKB, TTR, CASP1, AKR1C4, ALOX15, PIK3CG, AKR1A1, CA3, GLO1, PIM1, NOX4, FGR, EPHB4, SNCA, AKR1C3, CASP7, NEU3, ADAMTS5, ESR2, ENGASE, TERT, ABCB1, CA9, CASP8, PIK3R1, ABCC1, CCNA2, MMP12, EGLN1, CA6, AHR, CASP2, PDE1B, TNF, BRAF, CA7, CA2, ESR1, PTGS2, RPS6KA3, AURKA, HSPA1A, MAPT, MMP3, ALOX5, PLA2G1B, CA4, PYGL, ADORA1, PARP1, CDK2, TREH, AKR1C2, TNNC1, ADRA2C, TNKS2, SLC29A1, PRKCA, CDK4, DAO, ABCG2, KDM4E, MMP2, GPR35, CA14, ARG1, OGA, PDGFRB, CSNK2A1, MPO, FLT4, PDE9A, PKN1, MET, AKR1B10, PLK1, HSD17B2, CYP19A1, NEK6, APP, IGF1R, CA5B, CA13, NQO2, NUAK1, MYLK, SLC37A4, SLC22A12, TNKS, CES2, ELANE, TNNT2, CCNB1, DRD4, CD38, CA12, MMP13, CCND1, PDE5A, NEU2, CXCR1, TOP2A, ADORA2A, PLK4, NMUR2, CCNB2, CA1, AKR1B1, ECE1, ALK, CCNB3, CASP3, CDK5, FLT3, PTPN1, GSR, PDE4D, CDK1, TNNI3, MPG, INSR, DAPK1

Column: Data_Sheet_1.xlsx-Supplementary_Table_S2-ADCY3
Genes (490): CTNNB1, INS, PPARA, AGTR1, ARL6, CUL4B, NDN, CNR1, F5, AHDC1, CDK1, RETN, APOA2, NPY4R, CFAP418, PAX6, PRKAB1, ANGPTL4, ABCC8, BBS1, CEP290, CYP3A4, CDKN2A, HMGCR, ICAM1, DDHD2, VCAM1, IL13, DCC, GCG, BBIP1, IGF2, APLN, GATA4, PLAT, EMC1, TBC1D2B, CPE, GCKR, MLXIPL, VDR, VPS13B, MTHFR, ACACA, DNM1L, HK2, MKRN3, ADRB2, APOE, EDN1, TCF7L2, GPD1, RPS6KB1, HP, TMEM67, USP8, MAPK1, SH2B1, MTNR1B, BCHE, POMC, IGF2BP2, PDX1, ADRA2A, CDKAL1, KNG1, NR3C2, F2, GNAI2, CNR2, GAL, CIDEA, PTPN1, KISS1, BRCA2, CNNM2, APPL1, TRIP12, PLTP, FTO, IGFBP3, PSMD12, ADIPOR2, HNF4A, F7, FNDC5, GCK, TRH, TRAPPC9, ITLN1, IRAK1BP1, CNTFR, BBS5, PLIN2, ASTN2, RXRA, CACNA1H, CARTPT, SIRT3, HTR2A, ENPP1, ENPP2, TNFRSF11B, SDCCAG8, KCTD15, NHLH2, CLPS, NEUROD1, ARMC5, APC, LPCAT1, OPRM1, GNB3, LCN2, BGLAP, CENPO, PHB1, HIF1A, CCK, TLR4, METAP2, AGT, AR, FGFR3, PCSK1, BCL2, IL1A, GAD2, ERBB2, CCL5, THBS1, HSD11B1, APOA1, GH1, PNPLA3, AGER, IFT74, MFN2, GNRH1, LPA, IL15, BDNF, CCKBR, WDPCP, MTOR, NPHP1, LCAT, MTCH2, MC1R, ACTB, STAT3, MT-CYB, AFF4, PDK4, CXCL8, TFAP2A, SST, MRAP2, RBP4, POGZ, SLC17A5, SOD2, AKT1, ADIPOR1, CEBPA, BRAF, PIK3CA, C3, PLIN1, CCKAR, VEGFA, IRS2, MECP2, ASIP, ITGAM, CS, FST, ADRA1B, RTL1, MCHR1, SIM1, DPP4, BBS7, TTC8, PYY, DRD4, OPRK1, BBS10, FADS1, MLN, IFT27, CREBBP, NPAP1, PPARGC1A, SLC6A2, ADCY3, LEPROT, MAN1B1, FGF21, IRX3, SELE, SCD, SOCS3, TGFB1, NTRK2, REN, PTEN, SIRT1, LEP, BBS2, FAIM2, DIO2, HCRT, WFS1, PPARGC1B, BBS4, COMT, TMEM18, PER2, SLC6A4, LEPR, COG2, H6PD, XIAP, PTGS2, APOC3, GLP1R, IL2, SHBG, HMOX1, ACP1, GGT1, APOA4, NPR3, PHF6, PPY, TIMP1, APOB, HDAC8, STX1A, PON1, MCHR2, AHSG, GLDC, BRS3, HRH3, DRD2, ALMS1, ACE, SERPINA12, DHCR24, CYP2E1, KCNQ1, PDE4D, IGFBP1, CPT1B, CDKN1C, DNMT3A, KCNA5, NPY1R, TNF, PRDM16, ACACB, LDLR, PTAFR, SNRPN, PRKAA2, FGFR4, CRHR1, TUB, ARL13B, HTR6, IL4, SLC30A8, LMNA, CRH, SERPINE1, ESR1, NR1H2, CCDC28B, SORBS1, CAV1, CFD, PHIP, GHRL, AGRP, TNFRSF1B, LZTFL1, PPARG, HFE, SPP1, CBS, THOC2, PRKAG1, RAB23, DGAT2, MEN1, GHRH, IGFBP2, ADIPOQ, IRS1, FAAH, ATRX, CLOCK, GRM3, POLG, SCARB1, CD36, KRTCAP3, ADRB3, UBE3A, ABCA1, PRKCZ, HTR2C, GSTM1, FABP4, ZDHHC24, SLC2A4, CYP19A1, HRH1, FFAR4, GDF15, NAMPT, MC2R, NR1H4, NPPA, STEAP4, LIPG, CCL11, UCP1, TBX1, LAS1L, NMB, FABP2, JUN, CCR2, GRP, PNLIP, INSIG2, OPRD1, PRMT7, LIPE, AOC3, IL17A, FLT1, JAK2, GRM2, DYRK1B, NTS, PCNA, PRKAA1, AKT2, GHR, AQP7, GIP, PRKACA, PTH, FOXC2, HBEGF, PAX4, DLK1, LPCAT2, EIF2S3, LPL, NLRP3, CEP19, IL6R, CDK5, MKKS, ADRB1, FASN, PHF21A, IGF1R, ADRA2C, CPT1A, SLC2A2, PPARD, FMR1, IL18, CNTF, OCA2, NMU, GNPDA2, ACE2, WWOX, GIPR, HNF1B, IAPP, LPIN1, PRKAR1A, HSD11B2, EP300, PDE8B, INPP5E, PNPLA2, HERC2, GPT, PLA2G7, NUDC, COA3, APOC1, TP53, NPY, NOS3, CRP, SLC6A3, TBX3, IFT172, MBOAT4, BBS12, RIC3, CELA2A, MAPK8, NPPB, CCL2, SEC16B, MMP3, MEGF8, MAOA, MAOB, FGFR1, NPY2R, ADNP, CDH23, G6PC1, APOA5, LIPC, SERPINA6, IL1B, CYP7A1, FOXO1, KIF7, NR3C1, SDC3, TERT, MAGEL2, MC4R, GNAS, WT1, NPY5R, TULP1, MYT1L, UCP3, HNF1A, ARID1A, UCP2, IL10, KIDINS220, ALB, INPPL1, HDAC4, TRIM32, CAPN10, SLC2A1, CETP, CHRM1, EDNRA, INSR, BBS9, PDSS1, NR0B2, OXT, IGF1, SLC6A14, XBP1, PIK3R1, LIPF, DGAT1, MSTN, SREBF1, NEGR1, ANGPTL8, IL6, GHSR, GAPDH, SLC22A8, GCGR, PRL, TLR2, MTTP, MC3R, MKS1, TPP2, KCNJ11, SCAPER, CDK2, CEBPB, RARRES2, PDE11A, MMP9

Column: Data_Sheet_1.xlsx-OMIM-ADCY3
Genes (29): MRAP2, MC4R, NR0B2, AGRP, POMC, UCP2, NTRK2, UCP3, LEPR, FTO, SLC6A14, SDC3, LEP, CELA2A, ADRB2, FFAR4, KIDINS220, CARTPT, PCSK1, CEP19, MC3R, PPARG, GHRL, ADCY3, DYRK1B, TUB, ENPP1, INPP5E, ADRB3

Column: Data_Sheet_1.xlsx-TTD-ADRB3
Genes (75): ADRA2C, LEPR, GRM3, MC3R, PTAFR, ADRB2, PRKAA1, CDK1, DHCR24, GCG, NPY2R, GHR, GLP1R, CDK5, SLC6A3, MAOB, NPY1R, ACACB, CNTFR, ADRA2A, SLC6A2, UCP2, PNLIP, PRKAB1, METAP2, LPCAT2, PRKAG1, GCK, FASN, SLC22A8, MC4R, DGAT1, OPRD1, LPCAT1, LIPF, PCNA, XIAP, PYY, NPY5R, MBOAT4, TPP2, PPARG, PTPN1, SLC6A4, ADRA1B, HRH3, CCKBR, SIRT1, PPY, AGRP, UCP3, UCP1, FGFR4, CNR1, KCNA5, HTR6, CHRM1, CCKAR, GHSR, LEP, OPRM1, CPT1B, GRM2, NPY4R, HRH1, PPARD, OPRK1, BRS3, HTR2C, GCGR, CDK2, HSD11B1, ADRB1, MCHR1, LIPE

Column: Data_Sheet_1.xlsx-GENE_CARD-LEP
Genes (455): IL17A, NDN, F2, CFD, MSTN, SOCS3, ACE, BBS5, CDKN1C, ADIPOR2, CRH, RIC3, BBS10, CAV1, PLAT, DLK1, HTR2A, BRCA2, COA3, BBS1, GNAS, IFT74, GH1, STX1A, MC4R, ITLN1, REN, IL6R, ATRX, UCP2, NR1H2, KCNQ1, MEN1, PCSK1, IFT27, POMC, PRKAA1, CENPO, NLRP3, MTHFR, TMEM18, USP8, EIF2S3, KNG1, TGFB1, OXT, NR3C2, PDE8B, BCHE, PRDM16, TUB, ALB, ICAM1, BBS9, F7, FNDC5, FFAR4, ACTB, TFAP2A, NPPB, EP300, BRAF, PPARG, LPL, CIDEA, ASTN2, NPHP1, COMT, ABCA1, MKRN3, NTS, LEPR, ANGPTL8, TRIM32, GDF15, GLP1R, GNAI2, MCHR2, MC2R, COG2, TRH, IL15, CRP, ADRB3, MC3R, CCKAR, CELA2A, IFT172, PHF21A, CYP19A1, TP53, CFAP418, UCP3, PDE4D, DCC, FADS1, CNR2, PPY, PTGS2, LPIN1, INS, NUDC, KIDINS220, MAGEL2, LAS1L, CEP290, HP, NPPA, HNF1B, CBS, IGFBP1, EDN1, SLC6A3, HDAC8, GCG, NMB, TRAPPC9, PRKAR1A, IGFBP2, ARL6, SCARB1, STEAP4, UCP1, XBP1, GHR, DNM1L, NHLH2, GHRL, APOB, GHRH, IRS2, BBS2, MCHR1, EDNRA, NPY1R, NPR3, BBIP1, MAPK1, SDC3, MMP3, DIO2, BDNF, SLC2A2, SLC6A14, IGF1R, PRKAB1, CCDC28B, FMR1, CACNA1H, FABP2, CEP19, HBEGF, NTRK2, CD36, CYP2E1, IL18, INPP5E, TLR2, GIPR, AR, TIMP1, SLC2A4, PAX6, PHIP, SCAPER, SELE, ADNP, GNPDA2, KCTD15, PLTP, NPY, GLDC, ASIP, PPARA, NEGR1, APLN, FOXC2, FST, SDCCAG8, FTO, WWOX, IL6, INSR, MT-CYB, G6PC1, CCK, SLC30A8, ABCC8, SEC16B, MRAP2, LZTFL1, TCF7L2, PIK3R1, OCA2, INPPL1, MEGF8, TLR4, SERPINA6, HCRT, CPT1A, DPP4, HTR2C, ADRB1, SLC6A2, HNF1A, ANGPTL4, ACE2, ACACB, PRL, TNFRSF11B, GCK, F5, BBS7, HERC2, ADRA2A, SERPINA12, VCAM1, BBS12, GGT1, DGAT1, DDHD2, ADIPOR1, ACP1, CDH23, CCR2, CNTF, FLT1, PIK3CA, LCAT, CXCL8, PNLIP, AOC3, ACACA, GNB3, SOD2, HK2, GAPDH, AGT, IGF2, MAOA, HSD11B1, ADCY3, APOC3, TBX3, GNRH1, NPY5R, VDR, IL13, ENPP2, CUL4B, SLC6A4, RTL1, CRHR1, PHF6, APOA5, RAB23, APOA2, CREBBP, NOS3, ENPP1, MKS1, MTCH2, AQP7, PRMT7, PRKACA, NR3C1, THOC2, FGFR1, PNPLA2, CPT1B, TRIP12, GATA4, MLXIPL, PDK4, NAMPT, GPD1, EMC1, PTH, NPY2R, IL2, AFF4, PNPLA3, KCNJ11, GPT, CARTPT, DGAT2, FGF21, PRKCZ, APOC1, HMOX1, FGFR3, ARID1A, FABP4, ESR1, GRP, PTPN1, HDAC4, AKT2, AKT1, TULP1, IL1A, BCL2, CNNM2, KIF7, NR0B2, IGFBP3, GHSR, MFN2, SREBF1, IRS1, ARMC5, AGRP, MTNR1B, TMEM67, ITGAM, PLIN1, PAX4, WFS1, CEBPA, MC1R, LIPG, FOXO1, ADIPOQ, TTC8, TNFRSF1B, RETN, STAT3, CCL11, GCKR, CAPN10, ERBB2, H6PD, IRAK1BP1, VEGFA, CETP, AGTR1, CS, UBE3A, DRD2, MTOR, RXRA, ALMS1, ADRB2, FASN, PYY, ZDHHC24, SIM1, LPA, PDX1, PHB1, PTEN, JUN, CTNNB1, PON1, JAK2, MMP9, IGF2BP2, HFE, GAD2, APOA4, IL4, INSIG2, CCL2, AHSG, PPARGC1B, BGLAP, ARL13B, CNR1, CDKAL1, HNF4A, VPS13B, IRX3, TBC1D2B, NEUROD1, SNRPN, LCN2, CLOCK, CYP7A1, KISS1, IL10, HMGCR, RBP4, GSTM1, SHBG, MKKS, NPAP1, SPP1, WT1, MTTP, APPL1, C3, MYT1L, NR1H4, DNMT3A, KRTCAP3, IAPP, SLC2A1, RPS6KB1, AHDC1, TERT, TNF, POLG, HSD11B2, SST, PDSS1, NMU, HIF1A, CDKN2A, PDE11A, LDLR, IGF1, PPARD, SERPINE1, DRD4, DYRK1B, LEPROT, LIPE, PPARGC1A, SORBS1, MECP2, PLIN2, LIPC, FAIM2, SH2B1, IL1B, AGER, CCL5, LMNA, GAL, CPE, PSMD12, THBS1, MLN, MAN1B1, PER2, TBX1, CEBPB, MAPK8, PRKAA2, FAAH, CYP3A4, SLC17A5, SIRT1, SCD, APOA1, CLPS, SIRT3, APC, PLA2G7, WDPCP, POGZ, BBS4, APOE, GIP, RARRES2
